Paper: PMC6603598
Gene lists read by software from the paper's tables and supplementary files (Rummagene). Names were converted to human gene symbols, whatever the organism studied; row order is not kept.

Column: sensors-19-02515.nxml--ID
Caption: Comparative analysis is shown in **Table 4**  Comparative analysis—HEHO and dynsTGA vs. other metaheuristics for unconstrained benchmarks. (best results for each performance indicator are marked bold)F1F2F3F4F5F6F7F8
Genes (6): ATP5PF F2 F3 F5 F7 F8
